Paper: PMC11892073
Gene lists read by software from the paper's tables and supplementary files (Rummagene). Names were converted to human gene symbols, whatever the organism studied; row order is not kept.

Column: IENZ_40_2467798.nxml-Table_3-Target
Genes (23): EPHA7, EPHA1, EGFR, DDR1, EPHA2, EPHB3, EPHA8, ALK, EPHA5, EPHA6, EPHB4, BMX, BTK, CSF1R, EPHB1, DDR2, ABL1, EPHA4, EPHA3, BLK, ABL2, AXL, EPHB2

Column: IENZ_40_2467798.nxml-Table_3-Target_1
Genes (23): IGF1R, FRK, FGR, ROS1, JAK2, PIM1, ZAP70, HCK, YES1, JAK3, ITK, JAK1, RAF1, FGFR4, INSRR, FYN, MAP3K20, FGFR3, TYRO3, FGFR1, INSR, FGFR2, FES

Column: IENZ_40_2467798.nxml-Table_3-Target_2
Genes (23): CDK5, PLK3, MERTK, NTRK1, ERBB2, KIT, KDR, CDK6, PLK2, LYN, CDK7, NTRK3, MST1R, MUSK, PLK5, MET, PDGFRA, NTRK2, PLK4, LTK, PTK2, PDGFRB, CDK8
